Paper: PMC6763782
Gene lists read by software from the paper's tables and supplementary files (Rummagene). Names were converted to human gene symbols, whatever the organism studied; row order is not kept.

Column: MOL2-13-2033.nxml--E3
Caption: involved in autophagy inhibition, RNF5 negatively controls the stability of ATG4B (Kuang et al., 20**1**)  Protein substrates of the HECT‐type E3s in autophagy regulationSMURF1SMURF2NEDD4‐1NEDD4‐2ITCHWWP1HUWE1
Genes (5): SMURF1, SMURF2, HUWE1, WWP1, ITCH
